Paper: PMC5987482 (part 6 of 15)
Source: Rummagene, which extracts columns of genes from supplementary tables. Genes are given as human symbols even where the study used another organism, and not in the table's order.

Column: 12864_2018_4810_MOESM5_ESM.xlsx-Iso1_Up_Down-Unnamed_30
Genes (1554): ERBB4, SCN2A, RD3, SPMIP8, KLHL26, SLIT1, IDH2, MYLK, MILR1, EFNA3, LRP1B, NOD1, GPLD1, EPHX2, ILKAP, ARHGAP23, JDP2, PDZK1, ACD, KIAA1958, ADAP2, MKX, ARHGAP33, RSPH4A, AMH, SAP30L, FAM167A, ZXDB, GALNT14, CDX2, CABP5, HPCAL1, OLIG1, TGFBR2, VPS37D, TMEM86A, FRY, HSH2D, CNTNAP1, PKNOX2, ARHGDIB, ZDHHC8, CAGE1, ZMAT1, ADGRB2, PCDH19, CFAP61, GNB3, SLC68A1, PDZD2, CXCL1, RANBP3L, SCN3B, IL20RB, PHLDB3, SLC29A2, CRLF1, C12orf76, RAD9B, CLYBL, LRRC3, SLC27A6, GPR78, CCNO, RNF135, HCST, GSC, DVL3, SFRP2, SLCO2A1, ZNF710, DCLK2, BIRC3, GPR83, MAPK15, CCDC120, HEXIM2, RNPEPL1, LHX2, SLC30A4, DEFB1, CITED2, SRL, ATP6V1C2, SFTPB, LRP4, IQCJ-SCHIP1, LRRC69, RGS7, ODAD1, ZNF25, ZFAND4, UNC5B, FOXB1, MAK, MOB2, HOXD4, KLRK1, HTRA1, NHLH1, NANOS3, TMEM79, SLC41A2, HDAC9, TBX19, RDH16, MLKL, DYRK3, SNAPC2, ADRA1A, NAPRT, FRAT1, KIF5A, GRIK4, ZNF653, UROS, DISC1, GPC3, ASB4, ZNF703, FRMD5, ANKRD50, MX1, MYBL1, PEAK3, LRRC8C, PCSK4, SULT1A1, SPACA5, ST8SIA6, NUDT8, ARL2BP, CCDC87, SACK1B, CPTP, ABTB3, MICU2, ARHGEF35, NR6A1, IKZF4, SSH3, SCGB2B2, MTMR8, RFK, PODXL2, GPM6B, CAPN5, CHTF18, IL18R1, DGKZ, ALDH1A3, MAP3K15, FAM86B1, C8orf58, ANKRD45, TMEM150C, MAPK11, SCARF2, HRH4, MSH5, HAVCR1, BMPER, LRRC75B, NKPD1, TMC5, MFSD12, GOLGA6L1, PPEF2, AIRE, PPIAL4E, KCNIP3, MAP4K2, HHIP, PIPOX, FAM133B, HS3ST3A1, CSF1, CNGA1, PLCL2, TRIM34, HLF, PLA2G4E, CFAP70, TLK1, ANKRD37, ZNF536, TMEM178A, LINGO1, PPP1R16A, SULT1C4, PKP3, SLC16A13, FAM20A, FREM1, MYPN, ZBTB42, RAPGEF4, GJC3, PXK, PLAGL1, SS18L1, PCDHAC2, ZNF180, PCDHA10, ADAMTS18, MACROD1, MTSS1, SYCE3, BSPRY, KLF17, PLAC1, NOTCH4, TLN2, TNFRSF1B, TNNC1, SLC36A4, ZBTB18, KDF1, ROBO3, CR2, CFAP299, UPK1A, TENM4, VAMP5, ADAMTSL3, HSD17B13, RBM24, GRHL3, DYDC1, TERF2, TREX1, DAPL1, PGBDF, ZNF860, ROR2, DLX2, MYOM3, ZNHIT2, MRO, RHOV, KRTCAP3, FER1L5, SDK1, CCDC157, PAQR9, SPATA2L, ADAMTS1, C2orf81, SLC5A5, PCSK9, PITPNM1, KCNAB3, ZFP28, NOVA1, FOXD3, PREX1, CYP26B1, DOC2A, ADSS1, CELSR3, CMTM4, BMERB1, B3GALT4, ENTREP1, PIP5K1B, DECR2, TMEM184A, CCDC73, TMEM129, ARHGAP20, TEX11, ZNF816-ZNF321P, GAL3ST4, NECTIN1, MINAR1, LRCH1, TMEM253, PPARGC1B, MPIG6B, TMEM44, DCBLD1, RRM2, MAPK8IP3, RIGI, RHOF, WNT10B, MT1E, SLC16A7, NLRP3, POU2AF1, BHLHE22, COL21A1, NR3C2, ABCA7, RPS4Y1, COQ8A, MROH6, NOTCH3, FRMD8, H3C13, ASMT, GAS7, DMRTA2, LSMEM1, C9orf43, VSIG10L, CFAP53, HAND2, EPHB3, BIVM-ERCC5, BAHCC1, STARD10, SCUBE2, TNS4, B4GALNT1, ZNF486, RAMP2, MBTD1, MROH1, DNM3, SP8, MC5R, ANKMY1, UBE2NL, TRIM47, CD74, CPNE7, ACSF2, TEDDM1, AMACR, CPXM1, SLC25A48, CENPI, ZBTB7C, USP51, PCDH11X, PER3, SPINK2, PRX, ALDOC, CAPN10, ATP1B4, ZNF846, TP53I13, NIBAN2, ROBO2, PRIMA1, ZNF878, ZNF439, ACSM3, PDGFC, NKX2-1, HAP1, DNAAF11, SDR16C5, ASB13, DNAI7, PCDH1, CACNB1, DENND6B, SPTSSB, CRMP1, PRICKLE3, PLK3, KLHL6, FFAR2, COL25A1, SCN9A, ENDOV, SIGLEC8, MYL10, TNFSF13B, DNHD1, NEBL, PAK6, ZNF263, MYZAP, CYP2D6, BAGE5, SUSD4, DSC1, MARK4, FEZ1, STXBP1, PLA2G4B, TEX15, COBLL1, BEND7, CPT2, FDXR, ENO4, PRR7, CTSK, APBA3, ZNF716, SLC7A11, ENGASE, CARD9, CMIP, GPRASP1, AGBL2, ZKSCAN4, CHMP6, FXYD6, HNRNPU, NHLH2, DIPK1B, CPED1, ABCA10, NPC1L1, PLEC, EMC8, SYNPO2, LRRC75A, C1QTNF3, IRF5, NIPAL2, SLC60A1, TULP4, CFD, PTPRS, RAX, GDF9, SORBS3, GPM6A, PLPP2, DNLZ, FGD3, CLEC7A, CDH1, LGI2, C1orf54, PAOX, FICD, PIEZO1, ADAMTSL2, GPR85, VENTX, JAG2, FAM156B, ZNF385C, CFAP65, CACNA2D3, ST6GALNAC4, ZDHHC23, FGF23, PRPH, SUN2, TMEM176B, LACTB, RABL2B, KIF16B, MAOA, TSLIG3C, JUNB, TXNRD3, GAB3, MPL, MAP3K12, CEBPB, TEX22, ADAM11, HS6ST3, ACADS, ZNF385B, C5orf63, ANKRD23, AGFG2, ATP8B1, ZNF423, STAP2, TBC1D16, SPTBN4, BRAT1, COMMD3, PRKCB, ATOH7, FSTL3, PRR19, RAB11FIP3, IL15, PDZRN3, STIM2, KCTD21, ZNF501, CAMKV, SYT3, PODXL, HOOK1, ZFPM1, KLC2, SIRT3, HYAL1, ZNF320, SCN8A, ZNF177, NXNL2, PHRF1, GARNL3, HK2, TMEM130, NTRK2, C4B, TNFRSF19, AKNA, CCDC9B, TRPM8, TRAPPC14, ETNPPL, SH3RF3, SOX6, IGDCC4, PPM1N, MFF, IGSF3, IMPA2, C16orf95, RNF208, NOL4, CRYGS, ADAMTS13, STK32C, GKAP1, PIK3CA, KCNK2, STXBP6, SULT1A4, WDR59, CISH, SLC7A2, C19orf25, PIP5K1C, MPG, HIF3A, AQP6, MYEF2, PLCB2, BAALC, FOXN4, SPATA33, PDZD7, MVB12B, KDR, FBXL8, GFPT2, DSC2, PHACTR3, ZNF821, SLC37A4, ACTN2, SRGAP3, NUDT22, ACSF3, SPATA2, CCZ1B, UTY, RNF180, OR1J1, CD96, DPPA4, KCNE3, TMTC2, RP9, SLC9A2, MYRIP, FAM135A, EPB41L1, PNMA6A, PMFBP1, ACSS1, TLCD4-RWDD3, SHOX, ZNF202, LRRC4, HBEGF, SCAI, CYRIA, NOG, MMP16, LCE1C, CDC14B, CERS4, LY6K, TBX2, TBXT, FAM110B, ZCWPW1, C3orf70, MGST1, CCDC180, TRAM1L1, R3HDML, AQP4, RAB3A, PPIAL4C, ALG1L2, MLH3, P2RX5, GPR37, IFFO1, OLFML2B, TOX, SYBU, ADAMTS3, CARF, HOXC6, IL11RA, KLF15, ZNF672, GPSM1, PLEKHG6, LRRC61, SLC43A1, ZNF160, GJA3, B4GALT6, G6PC2, KDM8, CGREF1, PHYHIPL, DNAH7, SCUBE3, FAM43A, CSPG5, FZD4, CFAP221, SEMA3D, SPATA18, SLC22A23, LIX1, MME, UCN, AGAP9, ADCY7, TUBB4A, MGAT4B, RHD, GALNS, SMARCA1, CAPN15, RAB27B, RYR1, ZC3H6, DAPP1, TFDP3, ZFP41, PRAC2, TUBA8, GAB2, CDC42BPG, PALD1, FCSK, HMX2, PPM1M, IGSF9, BNC1, ZGLP1, RASSF7, JAK2, APBB3, ZNF135, TBC1D3B, SHISA4, LPAR6, SYCP2, AKAP19, TMEM250, IGSF10, CARD6, MOGAT3, DDN, RIMS3, HRH1, ADRA2A, SIM2, GSTM2, NXPH2, ZNF83, FIZ1, ARL2, KLHDC9, FBXO41, ADPRH, STX18, SYDE1, CBX7, ATP8A2, COLQ, PLEKHG4B, NAV3, GDPD5, CTNND2, PCDHB16, GABBR2, CHIC1, KCNK5, SACK1A, ZBTB39, ITPRID1, ADHFE1, SLC4A5, MST1R, POU6F1, IGDCC3, SVEP1, TMUB1, BRICD5, CENPB, CH25H, PAX5, DNASE1L2, HACD4, B3GNT9, TMEM63C, TMEM220, EGFL7, CHSY3, HYAL3, IFIH1, MYC, CSGALNACT1, ARAP2, CKLF, HAS3, AMY2B, TSPAN19, THBS3, CHRNA10, SACK1G, WNK2, GAA, ADAMTSL1, YJEFN3, RSPO3, ARHGAP24, RGS17, CCNI2, ZNF296, TCF12, GFI1, ZNF256, ANKS4B, C10orf67, ZNF584, PSMB8, NMNAT3, KRT7, UBE2F, CCDC88C, BGN, TMC6, PDGFRA, NR4A2, ZNF384, OASL, FRMD4B, PDK4, GASK1A, H2AC21, IMPG2, SYNDIG1, F8A3, CYP26A1, ZNF174, YY2, MTSS2, PRR5, FARP2, FUT5, EPHA6, GAS6, KCNH2, CDHR3, MBD5, STARD5, AP3B2, EPDR1, IL21R, STOML1, TIGD4, UNC93B1, RNF125, RDH12, LTBP2, CLTRN, CCDC170, FSIP1, PLEKHA3, ADM5, ZNF518A, PCDHB9, MAGI2, ADIPOQ, DNMT3A, GSDMA, FGD4, LPAR4, CD8A, CPEB1, CACTIN, MUS81, ZNF667, XXYLT1, SOCS2, KIAA1549L, DOK3, SPSB2, IL12A, KCNE4, GGTLC2, MAML3, IKZF3, DPYSL4, FOXD4L3, CNTFR, GJB5, SMAD6, SLC6A9, TSPAN11, CCSER2, CMPK2, ZFP42, SIRT5, VIPR2, SLC1A1, PCDHA9, ZNF718, ZNF467, RNF215, SERTM1, MCRIP2, ZNF90, CYP2R1, RLN1, CUZD1, TAS2R20, MFSD1, FAM162B, NR4A1, TMEM272, EDNRB, TM4SF20, AHCTF1, CALHM1, CYP3A4, FAM110C, PRXL2C, LOC728392, KLF7, RNF128, SLC26A11, RAB40AL, MYCL, DOP1A, DRC12, PTK2B, ZNF208, BICC1, MAPK8IP1, TMEM37, BAG4, FDX2, GRINA, STING1, RAC3, MSR1, SUMF1, VPS37A, SLC44A3, XRRA1, SEMA4C, KLRG1, AREG, HAGHL, ZNF572, MEFV, IL1B, BRF1, FNDC1, CDH4, TMEM268, CACNA1H, KCTD17, LRRC25, CCDC102A, MIPEP, AFAP1, DLK2, COLEC12, ARMH3, DUSP28, PPP1R9B, HSD11B2, RAB39B, RIMBP3B, BCL3, PRSS3, CHFR, PPIAL4F, CRPPA, WDR93, UNKL, TTLL3, SP140L, TAF4, SIX3, ICAM1, WWOX, MET, RGS20, WNT4, INS-IGF2, BRD3OS, HMGCLL1, MEIG1, EDA, ACTA2, SLAMF6, ZSCAN32, TTC21A, SERPINF1, GRAMD4, SCN5A, SMTNL2, RAB43, B3GAT1, H4C2, LAMA1, C1S, SLC9A7, ANXA9, MOB3C, ZNF205, JPH1, CHST8, F8A1, NTM, ZNF844, POLD1, POLN, LIF, MNX1, TRIM7, AMT, DDX25, C8orf34, LIPT2, MAGEE1, SHISAL1, TLR3, ZNF583, SLC16A9, PRSS35, ODF4, PRDM13, DORIP1, PPP2R3B, MRTFB, TTYH2, DNAJC25-GNG10, PPP2R2C, PI4K2B, PRR27, ZNF98, MAST1, PPFIA4, IL15RA, PLXNA4, RAB33A, MGAT5B, SLC47A1, GLB1L2, SLC43A2, ANKRD42, ZNF862, SNED1, PPIAL4D, CLEC2B, MELTF, PIK3IP1, HYAL2, HSD17B14, HSBP1L1, PRSS8, TMEM81, ARMC5, ZIM3, FANK1, PNKD, NBPF15, PAX7, NOXA1, MRPS6, STX11, MYRF, TSPAN4, PRSS53, PSMB9, SLC4A8, FSTL4, PDE4C, CRYBG2, SHF, HRC, RGS5, MAN1C1, DNER, LAYN, SIX2, H2AC1, FGF12, ADRA1B, SYNGAP1, ZNF608, SLC9B1, SAMD13, ACVRL1, BTBD19, NOL3, ANKRD20A1, GALNT12, PDE1B, ACE, CORO1B, TUBB3, MCF2L2, PRICKLE4, ZNF524, SPSB1, ARHGAP17, ZNF726, BARX1, GAS2L1, NR5A2, TRABD2A, SLC66A2, CD70, LPAR2, PRUNE2, OVOL2, KRABD3, WNT11, UBR3, DUSP9, DNAJC5G, ZFAT, ITGA8, DYNLRB2, TTLL11, RFX7, IRX5, KLF5, TMEM8B, LYG1, MAPRE3, ADGRF5, LIAT1, KCNG3, ERAS, MPP7, IGSF8, LCE5A, TMEM51, RHBDL3, ADRB2, FBLN7, SLC27A2, CRYAB, ZNF441, IGSF11, SYNGR4, MCTP2, CTU1, HOXD3, MAMSTR, MROH8, GSE1, TRPM3, MAP1LC3A, MNMIP1, PACSIN1, GRIP2, ZNF354C, ZNF681, TMEM263, SFT2D3, UNC5CL, CEL, ZNF497, ZNF785, PJVK, WFDC12, CYSRT1, F8, ASXL3, TAT, POTEM, IGFBP4, MOSMO, DPH1, ZNF688, EFNB3, LIMS3, STX1B, ADAMTS8, ATP2A3, CYP8B1, CNNM2, SLC10A4, MAPK4, FBRS, HYDIN, RBP4, AZGP1, ST6GALNAC5, HEYL, ARC, KLHL3, FBXL16, LEP, LY6G5B, RIMKLA, PRSS12, BRINP2, OPN3, CIITA, CIART, POU3F1, D2HGDH, GTF2A1, BEAN1, TMEM74, HSD11B1L, COX6B2, CHRNE, USP20, NBPF11, CCDC110, SLC22A4, NR4A3, ABCB4, ENTREP2, FMN1, NT5E, GFRAL, ZBTB49, N4BP2L1, IL23R, SPNS2, MAPK8, ST6GALNAC3, GNG7, ARID3A, ZMYND10, DOT1L, SMCO4, LMO2, DGKH, MID1IP1, PNMT, NOS1AP, PGM5, ZNF514, ING2, NIPAL1, SRPX, FBN2, ZNF395, GEM, GPRIN1, ST6GALNAC1, ROM1, ACER1, TMEM183A, TBC1D10A, AR, RGCC, C20orf96, GRK5, SLIT3, TMEM217, EBLN2, MESP1, BBC3, SOX18, ARHGDIG, PRSS27, RASL11B, CEP15, FBRSL1, TRAF6, WIF1, GATA2, DNAJB5, LMBRD2, OSR1, CBX8, PDE6B, ABCC10, RILP, IGFL2, ELMOD3, HTR3A, TCP10L, FHIP1A, TMEM74B, FOXQ1, CAMKMT, LBX2, PGLS, MT3, JAM2, MTCL2, LCOR, ANKRD13B, DHRS13, FUT2, PRKN, ITGAX, DMRT2, C19orf81, AGAP6, ST6GALNAC2, SYT16, PCIF1, ZNF677, PLAU, HPD, C2orf72, NEB, PPP1R42, ZBTB20, CDH3, MTMR1, NHLRC4, ECHDC3, UBTD1, RARB, ANKRD31, JPH3, NKX3-2, NFIX, PRRT4, ENHO, MAP3K10, GBX2, ANKRD9, DCHS1, NUTM2D, NAAA, RASAL1, FAM78A, TESC, TENT4A, ZFP90, AOC2, MATN2, NAT2, PRDM7, IRS2, APCDD1, GAN, TGFB3, HSF2BP, C11orf65, STON1-GTF2A1L, RNF144A, HAS2, JADE1, HECW2, ZNF600, RAB20, SLC9A5, TUB, NR2C2, NRBP2, RAB40C, CDK18, SFRP4, EMID1, CYBB, NFKBID, DYNLT2, AUH, SPIN3, CAVIN4, THBS4, ZNF165, PRRT1, FHIP1B, ARHGAP42, CORO1A, KIAA1755, TCEAL2, BCL11A, PGK2, XKR6, TWF2, IL22RA1, PGF, LIN7B, LRRC73, PPM1L, ANKRD13A, GBGT1, LRCH3, SERPINE1, CCDC39, GOLGA6L9, SORCS1, DKK3, ZDHHC15, SNAI2, PDK1, PRPS1L1, PRDM6, PKDCC, RIBC1, SLC4A4, NUDT16, CDNF, PRXL2B, ANXA8L1, DHRSX, HLA-DRA, ABAT, ANKHD1, RTN4R, STC1, CYP2S1, NOCT, FBXO15, PKIA, MTCL3, CERKL, LGR5, PILRA, CTSF, FGF11, MIMS1, TMEM200B, PHF2, SLC11A1, YBX2, RC3H1, EBF4, ZNF814, ALDH2, RAB3D, MCUB, ZDHHC1, ZNF41, SEC24B, CLIC5, ASB16, BNIP3, BOLA2, NKX2-3, FRMPD2, CRAT, C8orf82, ATP6V1B1, GALNT18, ZNF91, EGFR, RAB39A, CAMK2B, SLCO5A1, DUSP2, DLL1, SKIDA1, DNAJC25, FRG2C, CABCOCO1, LMTK1, GPC1, CASZ1, ACER2, ZCCHC18, MRGBP, ACP7, ABLIM2, RAB19, CHST2, TMEM87B, GLYATL2, DIXDC1, VPS9D1, GPR162, NOTCH1, MYB, AMIGO1, KCNQ5, PHOSPHO2, ETAA1, PRR4, OCEL1, ZBTB7A, B4GALNT4, APBA1, HMG20B, SCARA3, UVSSA, P4HTM, ZBTB47, IMPDH1, ECEL1, PAK3, PXYLP1, ZNF737, ERCC6L2, HES7, IGSF5, SLC12A9, TOR4A, SLC25A52, CYP4F3, ZSCAN4, CFAP251, RNASE1, GREB1L, RAMP1, ZNF816, SNTG2, ACOT4, ITGA11, NCCRP1, CSNK2A2, DNAJC1, FOXE1, HOXC5, HACD1, ANK1, ZNF558, ARHGAP21, FNDC4, FADD, GPR65, LCE1D, PLCD1, ADAMTS19, GLIS2, DNAAF4, ZNF253, COL5A2, TPRG1, KIRREL1, GRAMD1C, ECT2L, VAV3, PRDM10, LRRC56, PPP3CA, LCE2C, EDEM3, SLC30A10, TMEM140, CIMAP3, SLC2A10, AQP3, NKD2, PCDH20, ZNF808, MEST, CAMK2N2, PPP1R3C, PRELP, HCN2, MCTP1, FBLN5, KLHL2, TPCN1, NKX2-2, FAM184A, SLC9A4, ELMO3, ARNT2, CLDN15, SLC45A4, CRB3, YES1, NEK6, NGEF, MYLK4, POU2F2, ZNF835, PUDP, ANO8, USP35, RNF207, PCDHA7, NBPF3, SHC3, SOX15, ATXN7L2, ENOX1, WASHC1, LILRA5, ADGRG4, FAM50B, CLMB, H2AC11, FA2H, JHY, SEMA5B, ZNF578, POSTN, NYAP2, SYNC, BARHL2, TBC1D30, CRYM, PALM, KCTD19, PHOSPHO2-KLHL23, ANKRD24, DND1, LARGE1, MIDEAS, LY96, PAGE4, ABHD1, FAM216A, CCNJL, CFAP90, SEMA6B, MEI1, TSPAN1, CACNA1A, ZNF639, NOS3, FRZB, JADE2, STAT6, DOCK11, SLC7A8, ABHD17C, HOXB3, ESRP1, HBQ1, MAOB, GDNF, ICOSLG, ERC2, PLAAT2, MATN3, HFE, CHST7, BMP8A, ZNF564, ARHGEF28, WDR72, ADRB1, PRDM8

Column: 12864_2018_4810_MOESM5_ESM.xlsx-Comb_Iso3_up-Unnamed_1; 12864_2018_4810_MOESM5_ESM.xlsx-Iso3_Up_Down-Unnamed_22
Genes (221): SLC1A3, AEN, ZNF865, CAPN12, CACNA1H, CHODL, LIN7A, NDUFB9, GLRX5, PHRF1, SLC7A3, STEAP1, NAP1L3, HSPA1L, ARRB1, MRPL22, CUL4A, TUFM, NFS1, GALNT14, PPM1G, FAM110B, RPS10, PLPPR1, HOXA3, RPL34, NOP16, RRS1, CDC123, DNAH6, RLIG1, TINAGL1, TIPIN, NHP2, SLC7A6OS, SERHL2, KHDRBS3, NDRG1, SLC24A4, TRIM41, GALNT13, MDGA2, C18orf21, ZBED4, NOL4, LYRM7, MINK1, CAPNS2, EARS2, RGMB, ZPR1, PSTK, WDR41, DNAAF3, ATG4D, SLC25A28, RPS27L, DCAF5, VARS1, GRPEL2, HSPA4, HDAC3, MRPL3, RANBP1, NGDN, ATP6V1C2, SCN11A, NME1, CACYBP, IMP4, ENO4, ZNF236, PLTP, HHIP, HNRNPM, HTRA4, FARSA, HCN3, IMPDH1, QDPR, CAMKK2, METTL13, TMEM59L, KCNK2, TBC1D9B, PRAME, CYFIP2, UBE2D2, ESRRG, SLC27A5, PREX2, SLIRP, CFAP69, HMGA1, PSMB10, JTB, IPO4, YDJC, PDCD5, SOSTDC1, GPR176, PPIF, DDX41, PRX, PPL, CDC42SE2, HSPA1A, DOK6, ENPEP, NSUN2, NUDC, NXPE3, HSPE1, MYC, FAM162A, FAM120C, NANOGNB, AIPL1, KCNQ2, ZNF365, SYT1, SV2B, PLD6, GPR87, UBE2I, ATG3, KREMEN2, NPM1, ADRA2C, KCNH2, SRM, SOX12, RSAD1, CYC1, EEF1D, RIOX2, CLEC2D, SERP1, SLC13A4, SLC7A5, TFB2M, CR2, NDUFAF4, ZNF488, CDC23, SH3RF2, MAPKAPK3, PPFIA2, RBFA, TRAP1, CDCA4, KCNQ5, CYB5A, CGREF1, YRDC, TNFRSF10B, VMA21, DTNB, LIPT1, BCAT1, HSPA9, ARHGAP8, PROK2, LYAR, FHOD1, RIOK2, XTBD1, TIMM21, PPRC1, NOPCHAP1, HDAC4, FASTKD1, DNAJC2, XRRA1, CCT4, LRRC4, GABRA5, RPL17, PCDH10, SNCG, DDX54, FOSL1, KCTD8, IRGM, HSPA1B, TSEN15, MEX3A, LRP2BP, RPS14, C5orf63, FABP5, TMEM160, SDHAF3, HSPE1-MOB4, PDE3A, RPS7, ETV3, PRMT5, SLC8A1, TNFRSF25, NELL2, MCIDAS, PELI2, NAP1L2, SLC6A15, CYRIB, B3GAT1, PLXNC1, CACNB4, FOXN4, GTF3A, PTRH2, ROBO2, NDUFAF2, APRT, KCNB2, SENP3, ADISSP, SPDYE5, RBM12, HDAC5
